Paper: PMC12823432
Source: Rummagene, which extracts columns of genes from supplementary tables. Genes are given as human symbols even where the study used another organism, and not in the table's order.

Column: 43587_2025_1016_MOESM3_ESM.xlsx-Table_of_contents-List_of_supplementary_tables
Genes (13): CADM1 CD82 CRYBG1 DENND2B IL24 KLF6 MMP11 RECK SDCBP ST13 ST14 ST18 ST7

Column: 43587_2025_1016_MOESM3_ESM.xlsx-ST4-Organismal
Genes (237): ACRV1 ACTA2 ADA ADAMTS15 ADAMTS16 ADAMTSL5 ADGRG1 AFP AGER AGRP ANGPTL1 ANXA1 ATRN BAG3 BCAN BGLAP BOC BPIFB2 BSG C1QL2 C6orf58 CA12 CA14 CA4 CALB1 CAPS CCDC80 CCL11 CCN5 CD1C CD248 CD83 CD8A CD93 CDCP1 CDH2 CDH3 CDHR2 CDON CELSR2 CGA CHGA CHGB CHIT1 CHRDL1 CLEC14A CLEC4A CNTN5 COL15A1 COL4A1 COL6A3 COL9A1 COLEC12 CPA1 CR2 CRH CRTAC1 CRYBB2 CSF3 CST5 CTHRC1 CTSF CTSV CXCL12 CXCL14 CXCL17 CXCL9 CYB5R2 CYTL1 DCBLD2 DCN DKKL1 DLK1 EDA2R EFEMP1 EGFR ELN ENAH ENG ENPP2 ENPP5 EPHA4 ERBB4 FABP4 FAP FASLG FBLN2 FCRL2 FGF5 FGFBP3 FLT3LG FSHB GAS6 GDF15 GFAP GFRA1 GFRAL GIP GIPC2 GP2 HAVCR1 HSD11B1 HSPG2 IGDCC4 IL17D IL18RAP IL5RA IL7R INSL3 ITGAV ITGB5 ITGBL1 KIT KLK1 KLK14 KLK3 KLK4 KLK7 KLK8 KLRF1 KRT5 L1CAM LAG3 LAMA4 LAMP2 LECT2 LEFTY2 LEP LEPR LILRB4 LMOD1 LPO LTBP2 LYPD3 MATN3 MEGF10 MEP1B MEPE MFGE8 MLN MMP12 MOG MST1 MXRA8 MZB1 NAGK NAGPA NCAN NEFL NELL2 NFASC NHLRC3 NME3 NOTCH3 NPL NPTX2 NTF3 NTF4 OBP2B ODAM OGN OMD OMG PADI2 PAEP PAMR1 PCDH1 PCDH9 PDCD1 PER3 PIGR PIK3IP1 PINLYP PKD1 PLAT PLG PODXL2 POMC PPY PRELP PRL PROK1 PRR4 PRTG PSPN PTGDS PTN PTPRN2 PTPRR PTPRZ1 QPCT RET RGMB RLN2 ROBO1 RRM2 SBSN SCARF2 SCG2 SCG3 SCLY SDK2 SEMA7A SEPTIN3 SFRP4 SHBG SLITRK6 SNX2 SOD2 SORCS2 SOST SPESP1 SPINK1 SPINK2 SPINT3 SPOCK1 SPON2 SPRR3 SRPX SSC4D STX1B SUSD2 SUSD5 TAFA5 TCOF1 TFF1 THBS2 TNFRSF11B TNFRSF13B TNFSF13 TNXB TSPAN1 WFDC2 WIF1 WNT9A XCL1 ZNRD2

Column: 43587_2025_1016_MOESM3_ESM.xlsx-ST4-Artery
Genes (19): ACAN BGN COMP CRLF1 CYTL1 EFEMP1 ELN FN1 FRZB HTR1B ITGBL1 LTBP2 MCAM MFGE8 OGN PRKG1 SOST SUSD5 TNFRSF11B

Column: 43587_2025_1016_MOESM3_ESM.xlsx-ST4-Brain
Genes (70): ABCA2 ADAM22 ANGPTL7 APLP1 APOD BCAN BRSK2 C1QL2 CA11 CA14 CDH15 CEND1 CHL1 CNDP1 CNTN1 CNTN2 CNTNAP2 CNTNAP4 COL28A1 CRH CRTAM CRYM CSPG5 DNM1 DNM3 EXTL1 FGFBP2 FLT3 GFAP GFRA3 GPR158 GPR37 GRIK2 IGSF21 KCNIP4 KLK6 LCN15 LRTM2 MAPK9 MAPT MDGA1 MEGF10 MEGF11 MEPE MOG NCAN NEFL NPTX1 OMG OXT PMCH PPP3R1 PTPRR QDPR RAB33A RAB37 RBFOX3 SCRN1 SEZ6L SNAP25 SPOCK1 STX1B SV2A SYT1 THY1 TMEM132A TMPRSS5 TNR VSNL1 VWC2L

Column: 43587_2025_1016_MOESM3_ESM.xlsx-ST4-Heart
Genes (5): BMP10 MYL3 NMRK2 NPPB PXDNL

Column: 43587_2025_1016_MOESM3_ESM.xlsx-ST4-Immune
Genes (76): ADGRE1 ADGRE2 AHSP APBB1IP APOBR CD177 CD1C CD244 CD48 CD5L CD72 CD79B CD8A CEACAM8 CFP CLC CLEC4D CR1 CR2 CSF1R CSF3R CST7 CXCL13 CXCL6 EVI2B FCAR FCER2 FCGR2A FCGR3B FCN1 FCRL1 FCRL2 FCRL3 FCRL5 FGR FOLR3 GNLY GZMA GZMB GZMH HBQ1 HCLS1 HMOX1 ICAM3 IL18RAP IL1R2 IL24 IL2RB ITGAM ITGB2 KIR2DL3 KLRF1 LAT2 LCP1 LILRA2 LILRA5 LRTM1 LTB MMP9 NCR1 OSM PADI4 PF4 PGLYRP1 PRG3 PRTN3 PSTPIP2 SELL SELPLG SIGLEC7 STAB2 TARM1 TNFRSF10C TNFRSF13C TNFRSF1B VSIR

Column: 43587_2025_1016_MOESM3_ESM.xlsx-ST4-Intestine
Genes (22): ALPI CCL11 CCL25 CDH17 CEACAM18 FABP2 FABP6 GPA33 GUCA2A GUCY2C LGALS4 MEP1A MEP1B MUC13 MUC2 NXPE4 OLFM4 PPP1R14D PYY RBP2 REG4 SPINK4

Column: 43587_2025_1016_MOESM3_ESM.xlsx-ST4-Kidney
Genes (6): CALCA CYP24A1 FCAMR NPHS2 PTH1R UMOD

Column: 43587_2025_1016_MOESM3_ESM.xlsx-ST4-Liver
Genes (62): A1BG ADH4 AFM AGXT AHSG AMBP ANG ANGPTL3 APCS APOA1 APOA2 APOC1 APOF APOM ASGR1 ASGR2 C4BPB C5 C9 CCL16 CFB CFHR5 CLEC4M CPB2 DBH DHODH F11 F12 F2 F7 F9 FETUB FGA FGF21 FGL1 FTCD GDF2 HAO1 HGFAC HRG IGFBP1 ITIH1 ITIH3 ITIH4 KLKB1 LBP LECT2 MST1 ORM1 PLG PON1 PROC RIDA SERPINA11 SERPINA6 SERPINA7 SERPINC1 SERPIND1 SERPINF2 TDO2 TTR UPB1

Column: 43587_2025_1016_MOESM3_ESM.xlsx-ST4-Lung
Genes (11): ADAMTS8 AGER ALPP CCL18 CSF2 SCGB1A1 SCGB3A2 SFTPA1 SFTPA2 SFTPD VIPR1

Column: 43587_2025_1016_MOESM3_ESM.xlsx-ST4-Muscle
Genes (9): CA3 ENO3 IDI2 KLHL41 MYBPC1 MYBPC2 MYH4 MYL1 MYL11

Column: 43587_2025_1016_MOESM3_ESM.xlsx-ST4-Pancreas
Genes (23): AMY2A AMY2B CELA2A CPA1 CPB1 CTRB1 CTRL CUZD1 GCG GP2 KIRREL2 KLK1 PLA2G1B PM20D1 PNLIP PNLIPRP1 PNLIPRP2 PPY PRSS2 REG1A REG1B SERPINI2 SPINK1

Column: 43587_2025_1016_MOESM3_ESM.xlsx-ST16-SNP_Gene_ID
Genes (12): C1orf54 CA14 CIART ECM1 GOLPH3L MCL1 MINDY1 PLEKHO1 PRPF3 RPRD2 SLC22A31 TARS2

Column: 43587_2025_1016_MOESM3_ESM.xlsx-ST18-ReportedGene
Genes (6): CELSR2 KLK14 LEMD2 MLN PSRC1 SORT1

Column: 43587_2025_1016_MOESM4_ESM.xlsx-pc1_loading_ukb-Gene; 43587_2025_1016_MOESM4_ESM.xlsx-pc1_loading_ckb-Gene
Genes (418): A1BG ABCA2 ACAN ADAM22 ADAM8 ADAMTS8 ADGRE1 ADGRE2 ADH4 AFM AGER AGXT AHSG AHSP AKR1C4 ALPI ALPP AMBN AMBP AMY2A AMY2B ANG ANGPTL3 ANGPTL7 ANK2 APBB1IP APCS APLP1 APOA1 APOA2 APOB APOBR APOC1 APOD APOF APOH APOM ARHGAP30 ASGR1 ASGR2 ATP1B2 ATP1B4 ATP6V1G2 BCAN BGN BIN2 BMP10 BRSK2 BSND BST1 C1QL2 C4BPB C5 C8B C9 CA11 CA14 CA3 CA5A CALCA CBLN1 CCL11 CCL16 CCL18 CCL25 CCL5 CD177 CD1C CD244 CD300A CD48 CD5L CD72 CD79B CD8A CDH15 CDH17 CDH22 CEACAM18 CEACAM20 CEACAM3 CEACAM8 CELA2A CELA3A CEND1 CFB CFHR2 CFHR4 CFHR5 CFP CHL1 CLC CLEC2L CLEC4D CLEC4M CLPS CNDP1 CNP CNTF CNTN1 CNTN2 CNTNAP2 CNTNAP4 COL28A1 COMP CORO1A CPA1 CPA2 CPB1 CPB2 CPLX2 CR1 CR2 CRH CRLF1 CRTAM CRYM CSF1R CSF2 CSF3R CSPG5 CST7 CTRB1 CTRC CTRL CUZD1 CXCL1 CXCL13 CXCL6 CYP24A1 CYTL1 DBH DHODH DNM1 DNM3 DOC2B EFEMP1 ELAVL4 ELN ENO2 ENO3 ENOPH1 EVI2B EXTL1 F11 F12 F13B F2 F7 F9 FABP2 FABP6 FCAMR FCAR FCER2 FCGR2A FCGR3B FCN1 FCRL1 FCRL2 FCRL3 FCRL5 FETUB FGA FGD3 FGF21 FGF3 FGF6 FGFBP2 FGL1 FGR FLT3 FN1 FOLR3 FRZB FTCD GABRA4 GAD1 GAD2 GC GCG GDF2 GFAP GFRA3 GNLY GP2 GPA33 GPR101 GPR158 GPR37 GRIK2 GRIN2B GUCA2A GUCY2C GZMA GZMB GZMH HAO1 HBQ1 HCLS1 HGFAC HMOX1 HRG HTR1A HTR1B ICAM3 IDI2 IGFBP1 IGLON5 IGSF21 IL18RAP IL1R2 IL24 IL2RB IL2RG IL9 INHBC ITGAM ITGB2 ITGBL1 ITIH1 ITIH3 ITIH4 KCNIP4 KIAA1549L KIR2DL3 KIR2DS4 KIR3DL1 KIR3DL2 KIRREL2 KLHL41 KLK1 KLK6 KLKB1 KLRF1 LAT2 LBP LCN15 LCP1 LECT2 LGALS4 LHPP LILRA2 LILRA4 LILRA5 LILRA6 LILRB1 LPA LRRC25 LRTM1 LRTM2 LTB LTBP2 LYPD8 MAG MAP2 MAPK9 MAPT MBL2 MCAM MDGA1 MEGF10 MEGF11 MEP1A MEP1B MEPE MFGE8 MMP8 MMP9 MNDA MOG MST1 MUC13 MUC2 MYBPC1 MYBPC2 MYH4 MYL1 MYL11 MYL3 MYL4 NCAN NCF2 NCR1 NEB NEFL NFE2 NGFR NMRK2 NPHS2 NPPB NPTX1 NRGN NRXN3 NXPE4 OGN OLFM4 OMG ORM1 OSM OXT PADI4 PAIP2B PF4 PGLYRP1 PGLYRP2 PKLR PLA2G1B PLG PM20D1 PMCH PNLIP PNLIPRP1 PNLIPRP2 PNMA2 POLR2F PON1 PPBP PPP1R14D PPP3R1 PPY PRG3 PRKAG3 PRKG1 PROC PRSS2 PRTN3 PSTPIP2 PTH1R PTPRR PVALB PXDNL PYY QDPR RAB33A RAB37 RAB6B RASGRF1 RBFOX3 RBP2 REG1A REG1B REG3G REG4 RGS8 RIDA RNASE3 RTN4R RYR1 S100A12 SAA4 SCGB1A1 SCGB3A2 SCN2A SCN2B SCRN1 SELL SELPLG SERPINA1 SERPINA11 SERPINA6 SERPINA7 SERPINC1 SERPIND1 SERPINF2 SERPINI1 SERPINI2 SEZ6 SEZ6L SFTPA1 SFTPA2 SFTPD SIGLEC10 SIGLEC5 SIGLEC7 SIRPB1 SLITRK1 SNAP25 SOST SOWAHA SPINK1 SPINK4 SPOCK1 STAB2 STX1B SUSD5 SV2A SYT1 TARM1 TBR1 TDO2 THY1 TIPE2 TLR1 TMEM132A TMOD4 TMPRSS5 TNFRSF10C TNFRSF11B TNFRSF13C TNFRSF1B TNNI3 TNR TPM3 TREML1 TSPAN7 TTN TTR UMOD UPB1 VCAN VIPR1 VNN2 VSIR VSNL1 VSTM2B VWC2L WAS

Column: 43587_2025_1016_MOESM4_ESM.xlsx-pc1_loading_nhs1-Gene
Genes (412): A1BG ABCA2 ACAN ADAM22 ADAM8 ADAMTS8 ADGRE1 ADGRE2 ADH4 AFM AGER AGXT AHSG AHSP AKR1C4 ALPI ALPP AMBN AMBP AMY2A AMY2B ANG ANGPTL3 ANK2 APBB1IP APCS APLP1 APOA1 APOA2 APOB APOBR APOC1 APOD APOF APOH APOM ARHGAP30 ASGR1 ASGR2 ATP1B2 ATP1B4 ATP6V1G2 BCAN BGN BIN2 BMP10 BRSK2 BSND BST1 C1QL2 C4BPB C5 C8B C9 CA11 CA14 CA3 CA5A CALCA CBLN1 CCL11 CCL16 CCL18 CCL25 CCL5 CD177 CD1C CD244 CD300A CD48 CD5L CD72 CD79B CD8A CDH15 CDH17 CDH22 CEACAM18 CEACAM3 CEACAM8 CELA2A CELA3A CEND1 CFB CFHR2 CFHR4 CFHR5 CFP CHL1 CLC CLEC2L CLEC4D CLEC4M CLPS CNDP1 CNP CNTF CNTN1 CNTN2 CNTNAP2 CNTNAP4 COL28A1 COMP CORO1A CPA1 CPA2 CPB1 CPB2 CR1 CR2 CRH CRLF1 CRTAM CRYM CSF1R CSF2 CSF3R CSPG5 CST7 CTRB1 CTRC CTRL CUZD1 CXCL1 CXCL13 CXCL6 CYP24A1 CYTL1 DBH DHODH DNM1 DNM3 DOC2B EFEMP1 ELAVL4 ELN ENO2 ENO3 ENOPH1 EVI2B EXTL1 F11 F12 F13B F2 F7 F9 FABP2 FABP6 FCAMR FCAR FCER2 FCGR2A FCGR3B FCN1 FCRL1 FCRL2 FCRL3 FCRL5 FETUB FGA FGD3 FGF21 FGF6 FGFBP2 FGL1 FGR FLT3 FN1 FOLR3 FRZB FTCD GABRA4 GAD1 GAD2 GC GCG GDF2 GFAP GFRA3 GNLY GP2 GPA33 GPR101 GPR158 GPR37 GRIK2 GRIN2B GUCA2A GUCY2C GZMA GZMB GZMH HAO1 HBQ1 HCLS1 HGFAC HMOX1 HRG HTR1A ICAM3 IDI2 IGFBP1 IGLON5 IGSF21 IL18RAP IL1R2 IL24 IL2RB IL2RG IL9 INHBC ITGAM ITGB2 ITGBL1 ITIH1 ITIH3 ITIH4 KCNIP4 KIAA1549L KIR2DL3 KIR2DS4 KIR3DL1 KIR3DL2 KIRREL2 KLHL41 KLK1 KLK6 KLKB1 KLRF1 LAT2 LBP LCN15 LCP1 LECT2 LGALS4 LHPP LILRA2 LILRA4 LILRA5 LILRA6 LILRB1 LPA LRRC25 LRTM1 LRTM2 LTB LTBP2 LYPD8 MAG MAP2 MAPK9 MAPT MBL2 MCAM MDGA1 MEGF10 MEGF11 MEP1A MEP1B MEPE MFGE8 MMP8 MMP9 MNDA MOG MST1 MUC13 MUC2 MYBPC1 MYBPC2 MYH4 MYL1 MYL11 MYL3 MYL4 NCAN NCF2 NCR1 NEB NEFL NFE2 NGFR NMRK2 NPHS2 NPPB NPTX1 NRGN NRXN3 NXPE4 OGN OLFM4 OMG ORM1 OSM OXT PADI4 PAIP2B PF4 PGLYRP2 PKLR PLA2G1B PLG PM20D1 PMCH PNLIP PNLIPRP1 PNLIPRP2 PNMA2 POLR2F PON1 PPBP PPP1R14D PPP3R1 PPY PRG3 PRKAG3 PRKG1 PROC PRSS2 PRTN3 PSTPIP2 PTH1R PTPRR PVALB PXDNL PYY QDPR RAB33A RAB37 RAB6B RASGRF1 RBFOX3 RBP2 REG1A REG1B REG3G REG4 RGS8 RIDA RNASE3 RTN4R RYR1 S100A12 SAA4 SCGB1A1 SCGB3A2 SCN2A SCN2B SCRN1 SELL SELPLG SERPINA1 SERPINA11 SERPINA6 SERPINA7 SERPINC1 SERPIND1 SERPINF2 SERPINI1 SERPINI2 SEZ6 SEZ6L SFTPA1 SFTPA2 SFTPD SIGLEC10 SIGLEC5 SIGLEC7 SIRPB1 SLITRK1 SNAP25 SOST SOWAHA SPINK1 SPINK4 SPOCK1 STAB2 STX1B SUSD5 SV2A SYT1 TARM1 TBR1 TDO2 THY1 TIPE2 TLR1 TMEM132A TMOD4 TMPRSS5 TNFRSF10C TNFRSF11B TNFRSF13C TNFRSF1B TNNI3 TNR TPM3 TREML1 TSPAN7 TTN TTR UMOD UPB1 VCAN VIPR1 VNN2 VSIR VSNL1 VSTM2B VWC2L WAS

Column: 43587_2025_1016_MOESM4_ESM.xlsx-ukb_prot_missingness-Variable
Genes (544): ABCA2 ACAN ACRBP ACRV1 ADAM22 ADAM8 ADAMTS8 ADGRE1 ADGRE2 ADH4 ADIPOQ AFM AGBL2 AGER AGXT AHSG AHSP AKR1B1 AKR1C4 ALDH3A1 ALPI ALPP AMBN AMBP AMY2A AMY2B ANG ANGPTL3 ANGPTL7 ANK2 ANXA1 ANXA10 APBB1IP APCS APLP1 APOA1 APOA2 APOB APOBR APOC1 APOD APOF APOH APOM ARHGAP30 ART5 ASGR1 ASGR2 ATP1B2 ATP1B4 ATP6V1G2 BCAN BGN BIN2 BLMH BMP10 BPIFB1 BPIFB2 BRAP BRDT BRSK2 BSND BST1 C1QL2 C4BPB C5 C8B C9 CA11 CA14 CA3 CA5A CA6 CA9 CALCA CBLN1 CBX2 CCL11 CCL16 CCL18 CCL25 CCL27 CCL28 CCL5 CD177 CD1C CD207 CD244 CD300A CD300LG CD48 CD5L CD72 CD79B CD8A CDC25A CDH15 CDH17 CDH22 CDHR1 CDSN CEACAM18 CEACAM20 CEACAM3 CEACAM8 CELA2A CELA3A CEND1 CETN3 CFB CFHR2 CFHR4 CFHR5 CFP CGA CHL1 CIMIP4 CLC CLEC2L CLEC4D CLEC4M CLGN CLPS CLSPN CNDP1 CNP CNTF CNTN1 CNTN2 CNTNAP2 CNTNAP4 COL28A1 COMP CORO1A CPA1 CPA2 CPB1 CPB2 CPLX2 CR1 CR2 CRH CRISP2 CRISP3 CRLF1 CRNN CRTAM CRYM CSF1R CSF2 CSF3R CSH1 CSPG5 CST6 CST7 CTRB1 CTRC CTRL CTSE CUZD1 CXCL1 CXCL13 CXCL5 CXCL6 CYP24A1 CYTL1 DBH DCUN1D1 DDX4 DDX53 DHODH DKKL1 DMP1 DNAJB8 DNM1 DNM3 DOC2B DUOX2 ECM1 EFEMP1 ELAVL4 ELN ENO2 ENO3 ENOPH1 EPGN EVI2B EXTL1 F11 F12 F13B F2 F7 F9 FABP2 FABP4 FABP6 FCAMR FCAR FCER2 FCGR2A FCGR3B FCN1 FCRL1 FCRL2 FCRL3 FCRL5 FDX1 FETUB FGA FGD3 FGF21 FGF3 FGF6 FGFBP2 FGL1 FGR FLT3 FN1 FOLR3 FRZB FSHB FTCD GABRA4 GAD1 GAD2 GAGE2A GAL GATA3 GBP6 GC GCG GDF2 GFAP GFRA3 GH1 GH2 GHRHR GHRL GJA8 GKN1 GNLY GP2 GPA33 GPR101 GPR158 GPR37 GRIK2 GRIN2B GUCA2A GUCY2C GZMA GZMB GZMH HAO1 HBQ1 HBZ HCLS1 HGFAC HMMR HMOX1 HRG HTR1A HTR1B ICAM3 IDI2 IGFBP1 IGLON5 IGSF21 IL13 IL17F IL18RAP IL19 IL1R2 IL1RN IL24 IL2RB IL2RG IL36A IL36G IL5 IL9 INHBC INSL3 ITGAM ITGB2 ITGBL1 ITIH1 ITIH3 ITIH4 IZUMO1 KCNIP4 KEL KIAA1549L KIR2DL3 KIR2DS4 KIR3DL1 KIR3DL2 KIRREL2 KLHL41 KLK1 KLK13 KLK15 KLK3 KLK4 KLK6 KLKB1 KLRF1 KRT14 KRT6C LAT2 LBP LCN15 LCP1 LECT2 LELP1 LEP LGALS4 LHB LHPP LILRA2 LILRA4 LILRA5 LILRA6 LILRB1 LIPF LPA LPO LRRC25 LRTM1 LRTM2 LTB LTBP2 LYAR LYPD8 LYZL2 MAG MAGEA3 MAP2 MAPK9 MAPT MBL2 MCAM MDGA1 MEGF10 MEGF11 MEP1A MEP1B MEPE MFGE8 MMP3 MMP8 MMP9 MNDA MOG MSMB MST1 MUC13 MUC2 MYBPC1 MYBPC2 MYH4 MYL1 MYL11 MYL3 MYL4 NCAN NCF2 NCR1 NEB NEFL NFE2 NGFR NMRK2 NPHS2 NPPB NPTX1 NRGN NRXN3 NXPE4 ODAM OGN OLFM4 OMG ORM1 OSM OTOA OXT PADI4 PAIP2B PBK PCYT2 PDCL2 PF4 PGA4 PGLYRP1 PGLYRP2 PKLR PLA2G1B PLG PLIN1 PM20D1 PMCH PNLIP PNLIPRP1 PNLIPRP2 PNMA2 POF1B POLR2F POMC PON1 PPBP PPP1R14D PPP3R1 PPY PRAME PRG3 PRKAG3 PRKG1 PRL PRND PROC PRR4 PRSS2 PRTN3 PSAPL1 PSCA PSTPIP2 PTH1R PTPRR PTTG1 PVALB PXDNL PYY QDPR RAB33A RAB37 RAB6B RAD51 RASGRF1 RBFOX3 RBP2 REG1A REG1B REG3G REG4 RGS8 RIDA RNASE3 RTN4R RYR1 S100A12 SAA4 SCARB1 SCGB1A1 SCGB2A2 SCGB3A2 SCN2A SCN2B SCRN1 SDK2 SELL SELPLG SERPINA1 SERPINA11 SERPINA12 SERPINA6 SERPINA7 SERPINA9 SERPINC1 SERPIND1 SERPINF2 SERPINI1 SERPINI2 SEZ6 SEZ6L SFTPA1 SFTPA2 SFTPD SIGLEC10 SIGLEC5 SIGLEC7 SIRPB1 SLITRK1 SNAP25 SOST SOWAHA SPESP1 SPINK1 SPINK2 SPINK4 SPINT3 SPOCK1 STAB2 STX1B SUSD5 SV2A SYT1 TARM1 TBR1 TCL1B TCN1 TCP11 TDO2 TEX101 TFF1 TFF2 TG THY1 TIMD4 TIPE2 TLR1 TMCO5A TMEM132A TMOD4 TMPRSS5 TNFRSF10C TNFRSF11B TNFRSF13C TNFRSF1B TNNI3 TNR TPM3 TPPP2 TREML1 TSHB TSPAN7 TTN TTR TYRP1 UBQLN3 UMOD UPB1 VCAN VIPR1 VNN2 VSIG2 VSIR VSNL1 VSTM2B VWC2L WAS WFDC12 ZNRF4
